Gene lists read by software from the paper's tables and supplementary files (Rummagene). Names were converted to human gene symbols, whatever the organism studied; row order is not kept.

Genes (12): FOXA1, FOXC1, FOXC2, FOXD1, FOXD2, FOXG1, FOXH1, FOXI1, FOXK2, FOXL1, FOXO3, FOXP3
Column: 41419_2019_1431_MOESM4_ESM.docx-0-Name
Caption: that these members of the FOX family can bind to the VEGF-A promoter (Table **S1**)  supplementary table

Genes (13): FOXA1, FOXC1, FOXC2, FOXD1, FOXD2, FOXG1, FOXH1, FOXI1, FOXK2, FOXL1, FOXO3, FOXP3, GAPDH
Column: 41419_2019_1431_MOESM4_ESM.docx-2-Primer_name
Caption: that these members of the FOX family can bind to the VEGF-A promoter (Table **S1**)  supplementary table

Paper: PMC6385313
